Paper: PMC11649695
Source: Rummagene, which extracts columns of genes from supplementary tables. Genes are given as human symbols even where the study used another organism, and not in the table's order.

Column: 41419_2024_7294_MOESM1_ESM.pdf-14-Unnamed_1
Genes (5): PML, CHMP2A, VBP1, SUPT4H1, SNF8

Column: 41419_2024_7294_MOESM1_ESM.pdf-26-Gene_name_NCBI_Official_Symbol
Genes (15): HSPA4, FASLG, SERPINE1, BDNF, BOK, BIRC5, CXCL8, BCL2, NFKBIZ, CFLAR, DAPK1, NFKBIA, FOS, DAPK3, BIRC3

Column: 41419_2024_7294_MOESM1_ESM.pdf-27-PYHIN1
Genes (9): IFI16, TNFAIP2, CASP3, RGS2, CLCN3, MUL1, BCL2, CXCL10, DRAM1

Column: 41419_2024_7294_MOESM1_ESM.pdf-28-Gene
Genes (34): FLT3LG, LGALS9, NOX5, RORC, PDCD1, MED13, SNF8, IDO1, DDIT3, SMC1B, MYCBP2, PCDHB13, GNG10, CHMP2A, CCND2, PDCD6IP, EFNA3, MED7, SPA17, ACTB, ZNG1F, IFIT3, DYNC2LI1, H2BC4, H2BC17, FAT4, DNMT3L, CDK6, TBXAS1, GNG4, ODAD2, BTK, MND1, DRC8

Column: 41419_2024_7294_MOESM1_ESM.pdf-48-MAD2_1st_batch
Genes (5): DNAAF4, MECOM, L1CAM, DAXX, TSG101

Column: 41419_2024_7294_MOESM1_ESM.pdf-68-Gene
Genes (7): DDIT3, EFNA3, ZNG1F, IFIT3, CDK6, CCND2, FLT3LG
